Gene lists read by software from the paper's tables and supplementary files (Rummagene). Names were converted to human gene symbols, whatever the organism studied; row order is not kept.

Genes (11): CCL2 CCN2 CXCL1 CXCL2 CXCL5 CYBB IL6 NLRP3 NOX4 NPPB SERPINE1
Column: ijbsv16p1972.nxml--Gene
Caption: conducted using ABI 7500 Fast (Applied Biosystems, USA) with the primers listed in Table **1**  The information of primersBNPNOX2NOX4CTGFPAI-1CXCL1CXCL2CXCL5CCL2IL-6TNF-αNLRP3

Paper: PMC7211181
